Paper: PMC6562987
Source: Rummagene, which extracts columns of genes from supplementary tables. Genes are given as human symbols even where the study used another organism, and not in the table's order.

Column: cancers-11-00662.nxml--Soluble_Agent
Caption: SKOV-3 cells, they appeared to more effectively support the production of all tested proteins (**Table 2**)  Production of soluble proteins known to contribute to various aspects of ovarian cancer cell progression by the PMCs exposed to autologous and cancer-derived conditioned mediumCCL2CXCL8CXCL12HGFICAM-1IL-6PAI-1TGF-β1uPAVEGF
Genes (8): CCL2 CXCL12 CXCL8 HGF ICAM1 IL6 SERPINE1 VEGFA
